Paper: PMC7220999
Gene lists read by software from the paper's tables and supplementary files (Rummagene). Names were converted to human gene symbols, whatever the organism studied; row order is not kept.

Column: fvets-07-00249.nxml--Gene
Caption: Oligonucleotide primers specific for chicken inflammation-, gap junction-, and tight junction-related genes were used (**Table 1**)  Oligonucleotide real-time qPCR primersOCLNZO-1ZO-2ZO-3JAMAGJA1PATJCDH1Cx45VIL1LCN2CALPR18S
Genes (9): CDH1 F11R GJA1 LCN2 OCLN PATJ TJP1 TJP3 VIL1
